Paper: PMC9822106 (part 150 of 178)
Source: Rummagene, which extracts columns of genes from supplementary tables. Genes are given as human symbols even where the study used another organism, and not in the table's order.

Column: pcbi.1010761.s009.xlsx-Fib_GEMs-V1773
Genes (17): VWA1, RUNX1T1, DGLUCY, ACSS2, SLC9A6, WIPF2, PCOLCE, PDE7B, THAP5, PPP6R2, INHBA, SLC35E2B, DNMT3A, SETDB2, KIF21A, PIGA, PXN

Column: pcbi.1010761.s009.xlsx-Fib_GEMs-V1774
Genes (15): SLC9A6, DCP2, RNF146, IST1, WDFY1, BPGM, DCLRE1C, RSAD2, HIF1AN, ID4, KDM5D, RP9, IFFO1, DAPK2, DHRS9

Column: pcbi.1010761.s009.xlsx-Fib_GEMs-V1775
Genes (19): RCOR3, AK5, MAOB, WWP2, BTN2A1, INTS1, GTPBP1, INTS8, GNA13, NBL1, VEZF1, SGPP1, RSKR, TFRC, ZNF747, FAM76B, ANGPTL2, SGSM3, WDR11

Column: pcbi.1010761.s009.xlsx-Fib_GEMs-V1776
Genes (18): CMTR2, MGLL, DBF4B, ZNF554, NAPB, NADK, MIIP, PLEKHO2, PRPF18, FRZB, PPIP5K2, PURB, ULK1, TMEM91, KAT7, CHSY1, SAMD9L, CDKN2D

Column: pcbi.1010761.s009.xlsx-Fib_GEMs-V1777
Genes (18): MLLT3, POLR3A, MBD2, PAPOLG, CCDC191, ANKRD42, IFIT3, CES1, SYT15, PIK3R1, MRPL53, B3GAT2, PPP6R2, CLDN4, ZBTB24, LZTR1, PPP3R1, TBL1X

Column: pcbi.1010761.s009.xlsx-Fib_GEMs-V1778
Genes (18): CORO7, C2CD2L, DPY19L3, ME2, KDM6A, ZNF778, DENND4B, ATXN7, H2AC6, DIS3L2, ANKFY1, ZNF107, XRRA1, AP4B1, DCAF16, TNFRSF9, BCOR, CSGALNACT1

Column: pcbi.1010761.s009.xlsx-Fib_GEMs-V1779
Genes (17): PLCG1, ADPRH, H2BC5, FBXW4, WDSUB1, ZNF160, TMEM41B, HACD1, TMUB2, GNG4, TMEM167B, ITPR2, EDRF1, ASB8, ADAMTS5, SNAI1, POLRMT

Column: pcbi.1010761.s009.xlsx-Fib_GEMs-V1780
Genes (18): CLCN7, ANKRA2, GPALPP1, ZNF276, ZNF274, RXRA, ZNF16, MIB1, JARID2, RXRB, TSC2, DCLRE1C, BCL2A1, RNF38, GPHRB, RBM43, KRT81, COG1

Column: pcbi.1010761.s009.xlsx-Fib_GEMs-V1781
Genes (15): PTGS1, LPCAT1, WHRN, HELB, RSAD2, ZNF75A, TENT5A, CCDC82, ULK1, USP36, HLX, IL4I1, USP22, DNAAF2, GAB1

Column: pcbi.1010761.s009.xlsx-Fib_GEMs-V1782
Genes (19): PDE7A, SNX14, PCLAF, RHOJ, VCPKMT, PRKCD, TRMO, INPP4A, RREB1, AP3M1, ORMDL3, CLK2, SEC16A, RIN3, SLC25A42, ANKHD1, TRMT10C, ITPK1, HERC1

Column: pcbi.1010761.s009.xlsx-Fib_GEMs-V1783
Genes (16): ZNF143, SLC25A45, TRAK2, SLC7A5, ATXN7L3B, AKR1B10, CABIN1, GABARAPL1, NFIL3, CDK5RAP1, TUBGCP2, SUCO, RARRES2, MTMR6, SENP6, CLOCK

Column: pcbi.1010761.s009.xlsx-Fib_GEMs-V1784
Genes (19): DNAJC16, GXYLT1, SYT11, SPP1, STX16, ATP13A2, SLC15A4, METTL8, TDRD9, GTPBP10, STXBP5, LDLRAD4, CASP2, SMPDL3A, INO80D, NVL, SLC35E3, KLHL8, MAPK11

Column: pcbi.1010761.s009.xlsx-Fib_GEMs-V1785
Genes (14): MDC1, LRIG2, METTL17, VPS13C, SPOP, SPEF2, SLC49A3, ZNF628, ME2, POLI, SLC35E2B, AARSD1, BCL2L1, ANKH

Column: pcbi.1010761.s009.xlsx-Fib_GEMs-V1786
Genes (18): KLF2, FLVCR1, STN1, SIRAL2, UBR5, SUPT6H, EDEM3, FAM8A1, VPS11, TRIB3, ALG11, APAF1, NKAPD1, PRKCA, GCNT2, ADPRM, IGSF8, GTF2B

Column: pcbi.1010761.s009.xlsx-Fib_GEMs-V1787
Genes (16): VRK3, STX1A, TNFRSF18, ZNF493, PLEKHM1, TLE3, MON2, ZFP14, ZC3H10, VPS33B, TBC1D5, PDGFRA, USP18, IVNS1ABP, RAPGEF6, FASTKD5

Column: pcbi.1010761.s009.xlsx-Fib_GEMs-V1788
Genes (18): RBKS, H2AC6, SULF1, CAPN7, HGF, ZCCHC2, TUBGCP5, RRAGD, LMBRD2, GCH1, ATAD2B, ZMIZ1, BRD10, S100PBP, MSI2, ZBTB41, ENDOV, EPS15L1

Column: pcbi.1010761.s009.xlsx-Fib_GEMs-V1789
Genes (17): SLC5A3, NGLY1, TATDN2, MRPL1, PXYLP1, ALPL, SLC38A10, MYBL2, ZNF277, PLPP5, FOXK1, PAXIP1, BCAT1, ARSD, CSKMT, CDC42EP3, TRMT6

Column: pcbi.1010761.s009.xlsx-Fib_GEMs-V1790
Genes (19): SAMTOR, TNFSF10, ABCD4, WDR59, ST3GAL6, ATG2B, MORC3, BKGD, ATP6V0A2, ZNF668, NBPF12, CDK19, CCL3, MGA, MDM2, ACADSB, VPS11, CCDC184, SELL

Column: pcbi.1010761.s009.xlsx-Fib_GEMs-V1791
Genes (14): RBM26, ARAP1, ENPP5, ATG14, ING3, ZDHHC6, BMAL1, POLI, ZNF467, NIPBL, USP32, SLC60A2, KBTBD7, SIK3

Column: pcbi.1010761.s009.xlsx-Fib_GEMs-V1792
Genes (17): TNRC18, ZNF200, NLRP1, CC2D1A, GMCL1, C18orf32, RBM26, SGF29, YTHDC2, PIDD1, ADAMTS9, VPS54, EHMT1, HDAC4, CCL8, TIPE1, APPL1

Column: pcbi.1010761.s009.xlsx-Fib_GEMs-V1793
Genes (19): ZSCAN25, ABHD2, BTBD7, MIGA1, FYCO1, S100A8, ID3, VPS13B, NAA25, ME2, RRN3, DAGLB, GATD3, YTHDF3, ZNF721, FDXACB1, BORCS5, EML3, STRIP1

Column: pcbi.1010761.s009.xlsx-Fib_GEMs-V1794
Genes (17): SHISA2, VPS37B, APOC1, SH3BP2, ZNF264, ZNF624, DBT, TNNT1, USP9Y, PRELP, NTHL1, SOS1, AP1G2, ZSWIM6, FBLN7, TLE1, C2orf42

Column: pcbi.1010761.s009.xlsx-Fib_GEMs-V1795
Genes (17): SGSM3, CSF1, WDR6, DCAF16, FHIP1B, ZNF264, ATXN1L, ZNF605, CYRIA, HFE, NINL, TMEM245, COL19A1, ANGPT2, MR1, ORAI2, RNF44

Column: pcbi.1010761.s009.xlsx-Fib_GEMs-V1796
Genes (18): NCOA3, CALCOCO1, ZFP91, AGO1, GCNT4, SRGAP2B, NNT, TBC1D25, SLC6A6, UVRAG, OTUD1, SMIM14, UBN2, MED16, ZNF776, LPIN2, ZFYVE16, PTGER2

Column: pcbi.1010761.s009.xlsx-Fib_GEMs-V1797
Genes (16): ZNF263, LYRM7, ZG16B, ZYG11B, SLC4A7, CASD1, CXCL3, DENND5A, CPNE8, BTN3A1, SEMA3A, SPTLC2, XRRA1, LRP2BP, CCDC97, GLE1

Column: pcbi.1010761.s009.xlsx-Fib_GEMs-V1798
Genes (17): BKGD, PAQR3, TRIQK, CLASRP, BCL6, SELENOO, CD247, GGA3, WDR27, OLFM2, RAB5B, TRMT6, MPZL3, ETV3, SUPT20H, ANKDD1A, ZNF562

Column: pcbi.1010761.s009.xlsx-Fib_GEMs-V1799
Genes (17): SEPSECS, OGT, ABHD2, L3MBTL3, TCHP, NCOA1, STK32C, TMEM170A, VEGFA, FURIN, TP53INP1, PDE4A, CHSY1, DUSP14, FAIM2, SAMD4B, STK26

Column: pcbi.1010761.s009.xlsx-Fib_GEMs-V1800
Genes (19): RAD51D, ICE2, CDK13, TBC1D25, MYD88, SERPINB8, CDKAL1, OCEL1, SOX9, ADAMTS5, TRIB1, STXBP4, ATOSA, ZNF292, TIPE1, S100A12, EXOSC6, KCTD20, SLC2A6

Column: pcbi.1010761.s009.xlsx-Fib_GEMs-V1801
Genes (19): CAPN15, CAMK2D, ATP8B4, KIAA2013, MED1, TMEM245, DEGS2, SLC2A6, DHX34, MRE11, ZBTB11, ZBTB25, FGD4, MAN2A1, H1-2, SESN1, ACTB, WDR11, DPP8

Column: pcbi.1010761.s009.xlsx-Fib_GEMs-V1802
Genes (18): LASP1NB, PGF, EAF2, STARD3, WNT10A, XPO1, ZNF37A, SUSD6, ZNF225, PPP1R9B, NFATC1, ITGA6, ZNF567, BCLAF3, FAR2, KLF10, IGFBP7, PRSS27

Column: pcbi.1010761.s009.xlsx-Fib_GEMs-V1803
Genes (17): WWP1, PSMA6, TRAPPC5, HSPB1, ANKRA2, NOL9, CLASRP, ZNF234, NCOA6, CMC1, SETD5, ARMC8, FCHSD2, ZNF43, FAM193B, NBPF15, TRIM59

Column: pcbi.1010761.s009.xlsx-Fib_GEMs-V1804
Genes (18): ZNF414, CEP57, MBD6, KBTBD8, HELQ, GATAD2B, CAAP1, IPCEF1, S1PR1, TGFBR3L, NPHP3, FBXO21, CPT1A, KDM3A, DPF2, DDX39B, ZNF577, CUL4B

Column: pcbi.1010761.s009.xlsx-Fib_GEMs-V1805
Genes (17): ZNF814, FBXL17, TIPARP, PTCH2, SFR1, MEMO1, MADD, TNKS, POLR2J2, TAF6L, CAPN15, APH1B, APPL1, ARHGAP26, ANKRD42, EFHC1, PIGN

Column: pcbi.1010761.s009.xlsx-Fib_GEMs-V1806
Genes (15): FBRS, POLK, FCHSD2, C17orf67, ZNF317, ERO1B, CXCL9, VPS53, C9orf72, TENT4B, BMP2K, VPS11, RUNDC1, MEPCE, DSTYK

Column: pcbi.1010761.s009.xlsx-Fib_GEMs-V1807
Genes (18): ATG13, SIPA1L1, MMRN1, NUAK2, CHI3L1, RNF135, C1R, FAM76A, ZNF287, LENG1, PAN3, HMGCS1, MEX3C, SATB1, RELL2, CLASP1, ENGASE, LTN1

Column: pcbi.1010761.s009.xlsx-Fib_GEMs-V1808
Genes (19): ZC3H8, RUNX3, GPCPD1, ZNF143, USF3, ST6GALNAC6, CLSTN3, MLKL, SH2B2, CSRP2, CAMK1, CHIC1, NEK5, PPP1R12C, ZC3H4, FOXJ2, WDR82, CRADD, NUDT19

Column: pcbi.1010761.s009.xlsx-Fib_GEMs-V1809
Genes (18): PBX3, PHTF2, AKAP8, RNASEK, CNPPD1, GALNT10, FRMD3, ZNF829, SLC17A5, TMEM131, TLE3, CCL19, PXK, BCL9L, ING5, ACAD8, GOLGA8A, PIKFYVE

Column: pcbi.1010761.s009.xlsx-Fib_GEMs-V1810
Genes (18): OTULINL, ERCC5, STK11, C17orf67, RNF103, RNF113A, DYNC2I1, FOXN2, TCEANC, WWC3, SKIC3, KBTBD3, NOL9, UBR1, PPP6R2, ALDOC, MEI1, STRIP1

Column: pcbi.1010761.s009.xlsx-Fib_GEMs-V1811
Genes (17): ANKHD1, JDP2, SNRK, SMAD5, CEP290, LAMP3, PSCA, H2BC21, MTERF2, EML4, KRT17, TENT4B, ZDHHC18, ZCCHC3, KBTBD2, WDR54, PITPNM2

Column: pcbi.1010761.s009.xlsx-Fib_GEMs-V1812
Genes (18): DOT1L, CSAD, LDLRAD4, SCYL3, HARBI1, MT1G, SEMA3B, WDR37, ZNF652, SNX29, CLDN4, MMAA, PLEKHA2, NBR1, NVL, STRIP1, MLKL, ZFAND4

Column: pcbi.1010761.s009.xlsx-Fib_GEMs-V1813
Genes (17): THAP12, CTDSPL2, IL17RA, DDX60L, LTA4H, ZNF514, RNF141, GNG2, SPIN4, QPCT, DDI2, TMEM131L, VPS39, GSDMB, MARF1, ATXN1, ABCA2

Column: pcbi.1010761.s009.xlsx-Fib_GEMs-V1814
Genes (19): FBF1, GALNT11, SLC35E3, PRR12, RUBCN, SNED1, FKBP15, TBC1D5, TMEM204, CEP162, AP5B1, SELENON, N4BP1, DHX30, STC1, NBPF14, DDX3Y, ZGLP1, HNRNPLL

Column: pcbi.1010761.s009.xlsx-Fib_GEMs-V1815
Genes (17): FBXW11, CHUK, TSPYL2, ZNF582, POMT1, PDE12, SMAD3, PRR14, ZBTB24, ADNP2, STXBP2, FN1, DOCK9, TTPAL, TACSTD2, CCDC191, ACAD8

Column: pcbi.1010761.s009.xlsx-Fib_GEMs-V1816
Genes (19): KCNJ2, AP5B1, MIEF1, D2HGDH, WDFY2, RELT, KDM5D, ZBTB10, SOX2, ZNF329, MAP2K7, FMR1, NMB, HK2, CEP57, PSEN1, RNF220, U2AF1L4, ZNF792

Column: pcbi.1010761.s009.xlsx-Fib_GEMs-V1817
Genes (16): ORC4, TRMT1, TNFSF13B, SH2B2, ZNF512, ZNF600, ZBTB44, ATF7IP, ARK2N, TINAGL1, MAP1B, USP12, ZNF41, SYTL2, GOLGA8B, CUL3

Column: pcbi.1010761.s009.xlsx-Fib_GEMs-V1818
Genes (19): PLCL2, CKB, NUP153, CD74, NBPF14, ZNF420, UBASH3B, MCM5, ZNF738, MAN2C1, ATP2B1, CLN8, UBN2, NEIL1, ZNF708, LYST, DEPP1, ASPSCR1, MAP3K12

Column: pcbi.1010761.s009.xlsx-Fib_GEMs-V1819
Genes (17): TENT5A, FBXW4, ZNF385D, ANKRD49, CAMK2D, SMIM8, AKAP11, ZNF345, PCLAF, URGCP, THEM4, BMI1, HEG1, SCAF4, PUM2, EBLN2, APC

Column: pcbi.1010761.s009.xlsx-Fib_GEMs-V1820
Genes (17): CEP85L, TCTN3, BNIP3L, CMIP, SESTD1, UIMC1, RANBP6, NCOA6, VPS52, CTBP1, MNT, CIITA, ABHD2, TRAK2, LRIF1, XRCC4, SLC43A2

Column: pcbi.1010761.s009.xlsx-Fib_GEMs-V1821
Genes (18): SYT11, FBXO21, ZNF181, ZNF841, DNAJC5, SCLT1, HMGB2, ZNF284, SF3B3, TIMP2, FNIP2, SMG5, ATOSA, PANK4, MTERF2, RFX5, RCAN1, SLC2A11

Column: pcbi.1010761.s009.xlsx-Fib_GEMs-V1822
Genes (17): MED13L, CIC, ANKRD36, EMSY, TMEM120A, KDM4C, DUSP6, RIMKLB, CEP135, GATAD2A, NUP153, SCT, CNOT10, ASF1A, SEC24A, CMPK2, AMY2B

Column: pcbi.1010761.s009.xlsx-Fib_GEMs-V1823
Genes (16): TPCN1, HERC2, PPP3CB, ESYT2, TMEM267, ARB2A, MED13, WWP2, ZNF518B, MEMO1, SFR1, CDADC1, ITPK1, OSBPL10, JUN, CLASP2

Column: pcbi.1010761.s009.xlsx-Fib_GEMs-V1824
Genes (14): PRKAG2, RNF170, SBNO2, HYCC2, JMJD6, POLM, PFKFB4, WDR82, C9orf72, ODAD3, DPY19L3, TMX3, TRRAP, DEPDC5

Column: pcbi.1010761.s009.xlsx-Fib_GEMs-V1825
Genes (17): EHMT1, MTERF2, NRDE2, DNAJC5, DUSP4, CWF19L2, GON4L, PITPNM1, FRYL, CHD1L, METTL4, UBXN11, PIK3C2A, KMT2C, ABCA5, F8, UBXN2A

Column: pcbi.1010761.s009.xlsx-Fib_GEMs-V1826
Genes (15): NEDD1, FZD10, ANKRD37, EIF2AK3, FAM221A, SFSWAP, NRIP1, ATXN2, FAM219B, RBM33, PDE4A, ZNF611, CLIP4, PRKD3, PTPN22

Column: pcbi.1010761.s009.xlsx-Fib_GEMs-V1827
Genes (17): DDX19A, RAB21, GPRIN3, SPRR2E, RPL23A, IVL, ANKZF1, ZNF451, TSGA10, HSDL1, RASA2, MMP10, TCF7L2, ICE2, GOLGB1, PPM1F, RCHY1

Column: pcbi.1010761.s009.xlsx-Fib_GEMs-V1828
Genes (17): PXK, NECAP1, ZNF493, ZCCHC8, GALNT2, SPAG9, SLC43A2, PGBD2, JUN, HAUS2, FBXO38, CIC, TENT5C, TMCO6, ZNF318, RRN3, ZNF91

Column: pcbi.1010761.s009.xlsx-Fib_GEMs-V1829
Genes (15): UBOX5, RNF216, SGMS1, ING5, COP1, C1orf21, RP9, GARRE1, DCP2, ARHGEF40, UNC119, MILR1, ADA2, COQ7, BTN2A1

Column: pcbi.1010761.s009.xlsx-Fib_GEMs-V1830
Genes (19): RRP12, ABCB4, NCOA3, CHST2, CENATAC, ANKRD42, FES, ZMIZ1, TMEM260, GZMK, USP25, RPS6KA3, DGKQ, DHRS3, CHRNB1, CSTF2T, ZNF528, PALMD, GTF2IRD2B

Column: pcbi.1010761.s009.xlsx-Fib_GEMs-V1831
Genes (17): ZNF230, PREPL, UBR2, NAA25, USP22, RBM14, AGK, CNOT10, MSRB1, STN1, AFF1, ZNF37A, RAD51D, ZNF383, PPM1L, ZNF350, CMTR1

Column: pcbi.1010761.s009.xlsx-Fib_GEMs-V1832
Genes (19): NUP107, ARMH3, SLC9A6, RAPGEF2, MARF1, ZNF573, PRKAG2, ZBTB35, STAU2, SC5D, NPAT, SLC8B1, RNASEK, SETDB2, SKIC3, IL24, EDEM1, GSAP, CDA

Column: pcbi.1010761.s009.xlsx-Fib_GEMs-V1833
Genes (18): EFNA1, RSAD1, UBR3, NKRF, ZYG11B, CDK11A, HYAL2, FKRP, ZC3H4, CDS2, GDPGP1, NR2C2, ABHD3, VPS18, SMURF2, MTMR3, ZNF814, MSL2

Column: pcbi.1010761.s009.xlsx-Fib_GEMs-V1834
Genes (18): HBEGF, HELZ, RAB24, JUN, TRERF1, CCNK, LSM14B, GMPR, EML2, GARRE1, H2AC20, CDK19, CEP126, PLXDC1, HNRNPUL2, PIAS2, ATP9B, CUL4B

Column: pcbi.1010761.s009.xlsx-Fib_GEMs-V1835
Genes (16): SRGAP2B, KBTBD2, DHX30, HSPA2, ZNF136, INAFM2, TMEM87B, SLC25A44, MZF1, CCP110, IRAK4, EIF2AK3, NPLOC4, ZNF431, ITGB4, FGD4

Column: pcbi.1010761.s009.xlsx-Fib_GEMs-V1836
Genes (19): LRRC14, SCAPER, IL32, ZNF134, POMT1, SRGAP2, CDKN2D, CIDEB, ZMYND8, NXF1, MSRB1, TADA2B, USP49, TSHZ2, WASHC2C, TOP3A, PDK4, POGK, INTS8

Column: pcbi.1010761.s009.xlsx-Fib_GEMs-V1837
Genes (17): CAV2, CPSF2, ROBO4, ZNF48, VWA1, AASDH, PPP1R21, FEM1A, HSPA6, MGA, GTF3C1, CREB1, OTULIN, DSP, SLF2, ELMO2, GDAP2

Column: pcbi.1010761.s009.xlsx-Fib_GEMs-V1838
Genes (19): RND3, SGSM2, GTF2H2C, OXSR1, DUSP18, BROX, D2HGDH, FAM228B, MCM9, CCNK, KCNMA1, NDOR1, BST1, MSH3, MYSM1, VPS54, CCL7, ARSG, ZBTB10

Column: pcbi.1010761.s009.xlsx-Fib_GEMs-V1839
Genes (16): ZNF274, DOCK9, BCL6, ST3GAL5, OLFML2B, HYPK, RC3H1, ARL17A, KIAA0319L, TCTN3, CDC20, ZNF800, SLC25A44, MRPS31, AGA, EML3

Column: pcbi.1010761.s009.xlsx-Fib_GEMs-V1840
Genes (19): GOLGB1, CLN3, PIGM, IFIT5, NUFIP2, TBC1D2B, FEM1B, DOP1A, CHD7, IL1R2, MIS18BP1, ARID1A, PIAS3, R3HCC1L, SPTLC2, TRIM25, BGN, LTO1, TTLL3

Column: pcbi.1010761.s009.xlsx-Fib_GEMs-V1841
Genes (15): DENND2D, KIAA0319L, CGRRF1, RDH11, SNX14, EPHB6, PELI2, SP2, DBT, ATG16L1, U2AF1, RPRD1B, PI4KA, ASF1A, TTC7A

Column: pcbi.1010761.s009.xlsx-Fib_GEMs-V1842
Genes (18): LGMN, PARP10, ZNF787, ARL14EP, JMY, ADM, AQP3, ZNF274, ZNF764, ZNF101, ENGASE, ZNF814, SLC25A24, NBAS, TASOR2, RCN3, KAT8, NADSYN1

Column: pcbi.1010761.s009.xlsx-Fib_GEMs-V1843
Genes (18): KIF13A, SAMD4B, HDAC4, USP28, SIMC1, NR1D2, CCDC82, FUT4, HIVEP2, DMTF1, RABGAP1, STAT6, RBM26, NFKB1, KLF5, SLC25A44, SPINT2, CCN1

Column: pcbi.1010761.s009.xlsx-Fib_GEMs-V1844
Genes (16): FAABTP, CBR4, STIM2, FAM43A, SMG7, ATG16L2, MRPS31, PUM2, DCAF1, EDRF1, GAPVD1, RRAGB, RUFY1, PHC1, CCNL2, SLC24A4

Column: pcbi.1010761.s009.xlsx-Fib_GEMs-V1845
Genes (18): NFKBID, ATXN2L, RNF168, MT1G, WHRN, MEGF9, CLASP2, CISH, ZNF25, JMY, TSPAN2, FAM76A, MDM4, ATG14, QRICH1, AEBP1, DOCK11, ZNF37A

Column: pcbi.1010761.s009.xlsx-Fib_GEMs-V1846
Genes (18): TFPI, TUBD1, KLHL20, IQCB1, CCNL2, SWT1, PLB1, RIGI, KRABD5, USP25, HECA, ZYG11B, METTL15, PRRC2A, YTHDF3, MRPL53, NCOA6, ZNF121

Column: pcbi.1010761.s009.xlsx-Fib_GEMs-V1847
Genes (19): ACAD8, RAD17, NOMO1, ACCS, LGALS8, ITPR2, RPS6KC1, TUG1, SELENOO, TRAPPC10, HTRA3, FBN1, CAMK4, SBNO1, BKGD, MED16, LCOR, CAMKK2, GSDMB

Column: pcbi.1010761.s009.xlsx-Fib_GEMs-V1848
Genes (18): RCBTB2, KDM3A, ATAD2, CIC, CCDC184, SMPDL3A, TIFA, S100A6, TPRN, GATAD2B, ITPR1, UBASH3B, RNGTT, ABRAXAS1, PRPF39, ITPK1, ATG2B, ZHX3

Column: pcbi.1010761.s009.xlsx-Fib_GEMs-V1849
Genes (18): SPRTN, BMP2K, SLC22A15, GBA2, BCL6, RPS6KC1, SLCO3A1, DENND1B, CAMTA2, EXOSC6, CKS2, PRKAA1, SLC16A4, ATG16L1, DDX60, DDHD1, TMCC1, PCGF3

Column: pcbi.1010761.s009.xlsx-Fib_GEMs-V1850
Genes (15): XPC, CD80, KLHDC4, LTN1, FGD4, ARL5B, NUDCD3, DZIP3, ID3, PTPN12, PGAP3, NOL12, SLC43A1, NEK8, FAM219B

Column: pcbi.1010761.s009.xlsx-Fib_GEMs-V1851
Genes (16): AMPD2, RASGRP4, IDE, ORAI2, ALDH3B1, RENBP, SLC25A24, MAN2C1, ENTPD1, RBM26, GDAP2, METTL16, DHX38, SCYL2, ITGA4, SFI1

Column: pcbi.1010761.s009.xlsx-Fib_GEMs-V1852
Genes (18): LRRC32, ZBED5, WDR48, ACE, APOL3, NPL, ZCCHC10, ZNF780A, METTL15, RRM2B, CBLL1, ZNF92, ZSWIM8, GAN, ANKRD17, BATF3, KHDC4, MYLK

Column: pcbi.1010761.s009.xlsx-Fib_GEMs-V1853
Genes (16): EXOC4, VPS11, ZNF316, ARNT, MAP3K5, ERO1A, MBD6, ARMCX5, ZNHIT6, FKRP, PEX26, CCNY, MSC, CEP78, ANAPC1, C3orf38

Column: pcbi.1010761.s009.xlsx-Fib_GEMs-V1854
Genes (17): ZBTB48, CSNK1G3, PRPF3, KLHL36, TCP11L2, H2BC21, APOBEC3G, THAP7, ZBTB2, SCIMP, RASSF4, ZNF557, FAR1, ZNF652, KLHL15, SPAST, ZHX3

Column: pcbi.1010761.s009.xlsx-Fib_GEMs-V1855
Genes (16): TANGO6, RALGAPA1, CDK6, NBPF19, EP300, MAP2K7, RUFY2, TNKS, RB1, CCDC144A, STIM1, SETD4, SERTAD2, HVCN1, ZBTB24, GHRL

Column: pcbi.1010761.s009.xlsx-Fib_GEMs-V1856
Genes (16): PCYT1A, KLHDC10, TCFL5, RMND5A, CEPT1, NSMAF, MBTD1, ACTR3B, MITF, SP4, ZNF76, MAPK11, RBM12, NOL12, SSBP2, CDKN2D

Column: pcbi.1010761.s009.xlsx-Fib_GEMs-V1857
Genes (17): USP25, SBNO2, ASB7, PIAS3, ALDOC, RELT, TDRD9, ATXN7L3B, ZNF583, C6orf47, MRC1, RHPN1, TTC12, HEY1, TCF4, RCOR3, EED

Column: pcbi.1010761.s009.xlsx-Fib_GEMs-V1858
Genes (17): SERPINB8, KRT7, TDP1, NSUN5, ZNF230, MED29, FAM13A, MEPCE, ABCC1, MAP3K1, VPS18, ACOX1, PARP8, ZNF224, HIPK2, PIGA, GK

Column: pcbi.1010761.s009.xlsx-Fib_GEMs-V1859
Genes (17): PABPC1L, CCDC97, ACAP3, H2BC5, CLDND2, TMEM192, S100P, SCAPER, IRAG1, SCX, ITCH, FSAF1, PRMT2IP, PDLIM5, MDK, ZNF430, COG8

Column: pcbi.1010761.s009.xlsx-Fib_GEMs-V1860
Genes (19): LPAR6, LUM, FBXO21, ZNF654, SMPDL3A, SLC35E3, ATG2B, NVL, ANKRD36C, CHML, NCKAP5L, HAUS2, SFRP4, TRIM39, SFI1, NAA30, CD93, RNF141, EBLN2

Column: pcbi.1010761.s009.xlsx-Fib_GEMs-V1861
Genes (18): B3GAT2, SLC26A11, HLX, HAUS2, MSH3, SMCO4, AKT3, IPMK, ZNF430, PKN2, CSKMT, WDR11, DZIP3, SPRR2F, RBM26, VAMP1, MTO1, STARD3

Column: pcbi.1010761.s009.xlsx-Fib_GEMs-V1862
Genes (16): TUBGCP4, ANKZF1, HCK, ARHGAP19, CGAS, ZBTB40, TTLL4, DLC1, ZNF362, CHML, SLC35E3, ARMCX4, SOS2, BCDIN3D, IFT38, CDKN2A

Column: pcbi.1010761.s009.xlsx-Fib_GEMs-V1863
Genes (15): ATF7IP, ABI3BP, AGPAT3, ZNF671, DDX51, ERAP1, ARL4C, AP1G2, OSTM1, FBXO21, VCL, MAP4K4, SPG11, RAB27B, MUCL1

Column: pcbi.1010761.s009.xlsx-Fib_GEMs-V1864
Genes (17): TRIM23, AEBP1, RBM15, PITPNC1, DMXL2, SLC35E1, PACS1, HINFP, CCDC91, TRRAP, RFX3, PELI3, CEP290, ACYP2, TTLL3, SGMS1, RAPGEF1

Column: pcbi.1010761.s009.xlsx-Fib_GEMs-V1865
Genes (19): IL3RA, PEX1, HDDC3, FRYL, VPS50, FEM1A, RNF111, REXO1, RAPGEF1, SLC7A5, SPG11, GIGYF1, STK38, MARF1, IRS2, CHRNB1, MMP9, SLC2A4RG, MAPDA

Column: pcbi.1010761.s009.xlsx-Fib_GEMs-V1866
Genes (19): CCDC97, PPOX, TMPRSS2, SLC7A6, SKI, CNEP1R1, PRKCA, HELQ, HDAC4, PTPRS, PHACTR4, DDX3Y, FAM8A1, DMAC2L, UBE3D, NRDE2, DDX19A, TRIM41, ZNF550

Column: pcbi.1010761.s009.xlsx-Fib_GEMs-V1867
Genes (19): COG1, PDE9A, OPN3, ORC2, GPATCH2L, ULK1, POLR2J2, ISLR, TUBGCP6, FAM117B, RSAD2, ITPR1, ISG15, THADA, TGFBR3, NECTIN2, RAD51B, CNST, SERPINI1

Column: pcbi.1010761.s009.xlsx-Fib_GEMs-V1868
Genes (17): GAS6, NPDC1, CENPV, IRGQ, SMCR8, PPP1R3B, MTMR1, SLMAP, EPHX2, METTL8, TP53INP1, ARMCX5, OPN3, LARP4B, TNFRSF1B, NT5C2, TUBE1

Column: pcbi.1010761.s009.xlsx-Fib_GEMs-V1869
Genes (16): GALC, CSF2RA, MOB1B, ZNF335, KRABD5, DDX19A, ZDHHC20, AP5Z1, RBMXL1, GM2A, ASS1, TMSB15B, SCX, PPM1M, KRT16, SLC40A1

Column: pcbi.1010761.s009.xlsx-Fib_GEMs-V1870
Genes (15): ZBTB11, RUFY1, VPS39, SDE2, ZRANB1, NSUN6, CNOT4, SH2B1, CENPL, TFE3, CWF19L1, MFAP2, NEDD9, FAS, TMEM167B

Column: pcbi.1010761.s009.xlsx-Fib_GEMs-V1871
Genes (18): TBP, CATSPER1, TOP2B, UBE2W, KRABD5, COP1, CARF, RCAN1, NXF1, CYB5D1, LTB4R, CEP350, ZFP90, LYN, MTRFR, CAMK2G, KLF12, ENDOV

Column: pcbi.1010761.s009.xlsx-Fib_GEMs-V1872
Genes (18): ZNF747, CLASP2, RRM2B, JAK3, BRSK1, POLD4, NAA25, NRL, U2AF1, EGR2, ACBD4, PARP4, GIGYF1, ISG15, CEMIP2, TUBB2A, DENND1A, IGFL2

Column: pcbi.1010761.s009.xlsx-Fib_GEMs-V1873
Genes (18): DTX3L, TTL, TTLL3, ZNF644, CCDC97, SH3YL1, DCUN1D1, PHF8, NCBP3, DPY19L3, TRAPPC14, AKAP10, DBT, NINJ2, PIK3CA, DYSF, TTBK2, FRMD4A

Column: pcbi.1010761.s009.xlsx-Fib_GEMs-V1874
Genes (17): CHI3L2, THRA, NBL1, LDLRAP1, ZNF121, PRMT9, PIEZO1, C1orf174, ABCA5, EHMT2, LYPLAL1, DLG1, XYLT2, HPSE, TSHZ3, GDAP2, RBM45

Column: pcbi.1010761.s009.xlsx-Fib_GEMs-V1875
Genes (19): MEX3C, NINJ2, ELK4, PRRC2B, TTBK2, DCAF8, PRKAR2A, OMA1, TRUB1, SCN1B, BLOC1S3, ZNF254, H4C3, MAP4K5, ZRSR2, MXRA5, TRMT1, ELMOD3, SLC35E3

Column: pcbi.1010761.s009.xlsx-Fib_GEMs-V1876
Genes (17): FEM1A, RNF113A, AKR1C2, GSAP, RAMP2, CTHRC1, ZNF382, VPS8, MAPK14, MBD5, ADAP1, TTC7A, NISCH, CDS2, ARK2N, DCLRE1C, JAK3

Column: pcbi.1010761.s009.xlsx-Fib_GEMs-V1877
Genes (17): MNMIP1, GPR162, SAMD8, RPRD2, CUX1, RFX7, MTMR10, SETX, SETDB1, ZNF16, CUL2, PGAP1, ATP13A2, GOLPH3, PEX26, DHRS1, CAMK2G

Column: pcbi.1010761.s009.xlsx-Fib_GEMs-V1878
Genes (19): EGFL6, ZNF516, UBXN7, EDRF1, VTI1A, LSM14B, GPANK1, KANSL3, TGFBI, GSTM3, DPF2, HEATR1, ZCCHC8, KLF16, COG3, GCNT1, RAB2B, DIAPH2, ANKZF1

Column: pcbi.1010761.s009.xlsx-Fib_GEMs-V1879
Genes (17): ZNF652, TOR1AIP2, URGCP, DENND4A, DYRK1A, AKT2, SORT1, GALK2, CCNT2, TENT4A, JADE1, CCDC97, TUBB2B, GSE1, PSMA6, NPTN, SMAD1

Column: pcbi.1010761.s009.xlsx-Fib_GEMs-V1880
Genes (19): IL11, PUS7L, RAB30, DPYD, KCTD21, FNIP2, ZNF684, PDE4A, KRT17, SPATA33, DHX37, MEPCE, OTUD5, COG5, ARB2A, FILIP1, BTBD7, NFYA, SLC39A10

Column: pcbi.1010761.s009.xlsx-Fib_GEMs-V1881
Genes (17): ZNF566, GON4L, IST1, KDM3B, RESF1, ZBTB22, CADM1, RALGDS, NFE2L3, TRAPPC8, AMFR, GPR155, ANKZF1, KIF13A, FOXJ2, VPS52, TSPAN13

Column: pcbi.1010761.s009.xlsx-Fib_GEMs-V1882
Genes (17): FEM1A, RRAGD, ULK3, ATXN2L, RBM10, LPCAT1, ZKSCAN8, PATZ1, RUNDC1, CLK2, ZNF692, SAT1, RBM33, MEGF9, CENPM, XPO4, TMCC1

Column: pcbi.1010761.s009.xlsx-Fib_GEMs-V1883
Genes (19): RAD9A, ZBTB7B, CIART, TCOF1, CPPED1, ADAM15, PPM1A, CCNG2, STAT5B, BLOC1S3, NACC2, GASK1B, ZNF595, TP53INP2, BCAT1, PHTF1, DHFR2, C6orf47, CRY1

Column: pcbi.1010761.s009.xlsx-Fib_GEMs-V1884
Genes (17): PHF8, TNRC6C, WAPL, AHNAK2, RABEP2, NPAT, FAM228B, ARPIN, ZNF668, EMSY, POGK, RBM12, PXN, METRNL, GMCL1, EME2, RAB8B

Column: pcbi.1010761.s009.xlsx-Fib_GEMs-V1885
Genes (16): ZNF292, TMEM209, RAB3GAP2, SSH1, VMAC, BMAL1, SH2D2A, FAR1, ZNF514, ZBTB14, EXTL3, ISLR, AP5B1, GBP5, PNPT1, PPP1R9B

Column: pcbi.1010761.s009.xlsx-Fib_GEMs-V1886
Genes (16): SOAT1, IRAK4, PDPK1, CBX4, NOL9, ZNF273, APOBR, SCRN2, SNRK, TMOD1, LY6G5C, UBR5, EVI5, RNF19B, DHRS1, ZNF780B

Column: pcbi.1010761.s009.xlsx-Fib_GEMs-V1887
Genes (19): CA5B, LRRC27, AGO2, CDKAL1, MAP2K6, RAB29, PI4KA, MEF2C, COL1A1, CD79B, TLR6, RC3H1, ZNF652, NBPF12, ACOT7, SBF2, PDP2, MAPK8IP3, ESAM

Column: pcbi.1010761.s009.xlsx-Fib_GEMs-V1888
Genes (19): BICRAL, TNKS2, ZBTB48, NBPF15, C1orf21, GZF1, GTF2H2C, KLF11, USP28, NBPF11, RFX7, QTGAL, METTL4, SYTL2, SCYL2, SGPP1, DDX39B, IRF7, FABP3

Column: pcbi.1010761.s009.xlsx-Fib_GEMs-V1889
Genes (18): NT5C2, TMEM87B, SYT11, PROSER1, KANSL3, ITGA1, SLC40A1, MIB1, MPHOSPH9, PCNA, CCNT2, ALPL, ANKRD36C, ITGA9, NCALD, PMS1, ABCA1, ZNF548

Column: pcbi.1010761.s009.xlsx-Fib_GEMs-V1890
Genes (15): APMAP, AKT3, LRRC14, NADK, PRKAG2, CEP162, SPTY2D1, S1PR3, NUP153, KCNE3, NCOA6, ATG16L2, SYK, URGCP, GNA13

Column: pcbi.1010761.s009.xlsx-Fib_GEMs-V1891
Genes (17): FHIP2A, RFESD, EBF1, SNIP1, CNOT6, PTP4A3, SESTD1, NMT2, EIF3C, ZNF587, MAP9, HIRA, ASTE1, UBA7, RMDN2, ZNF586, DYRK2

Column: pcbi.1010761.s009.xlsx-Fib_GEMs-V1892
Genes (17): ABCB7, TXNRD1, THAP1, STAT2, ANKFY1, GDF15, GSE1, WHRN, NPEPL1, SNX13, EMP2, ID3, NR2F1, ZBTB11, DDHD2, RNF122, FAM13B

Column: pcbi.1010761.s009.xlsx-Fib_GEMs-V1893
Genes (17): COL3A1, PARP16, NPAT, SYS1, BMI1, TAPT1, CNKSR3, ZNF275, IFIT1, MAP3K14, PIK3C3, POFUT4, NUAK1, TSLIG3C, TTF1, YLPM1, RGP1

Column: pcbi.1010761.s009.xlsx-Fib_GEMs-V1894
Genes (18): CAMK2G, KSR1, DIPK2A, HLX, PCYT1A, CHMP6, SPATA20, PTCD3, G2E3, NR4A3, PIDD1, STX16, RAPGEF1, CSNK1G3, DICER1, SMG5, PHF8, HDAC10

Column: pcbi.1010761.s009.xlsx-Fib_GEMs-V1895
Genes (17): JMY, NPEPPS, HMGCS1, ZSWIM1, ADGRE2, LETMD1, HEATR3, PHF12, REXO1, PROSER1, CUL3, INPP5F, GCC1, EPS15L1, EZH1, TOGARAM1, RABL2B

Column: pcbi.1010761.s009.xlsx-Fib_GEMs-V1896
Genes (19): CCL5, ZNF76, PDK3, SLC46A3, FBXO31, UPP1, SHROOM1, ARSG, ZBTB43, IKZF5, PARP10, WWTR1, SOS1, BCL3, TLR2, LRCH3, LAG3, NHSL2, RNF141

Column: pcbi.1010761.s009.xlsx-Fib_GEMs-V1897
Genes (18): GPS2, NEDD1, MOSPD2, CCDC126, DPF2, IL32, SDR39U1, PRKRIP1, G2E3, METRNL, ERMP1, PLAGL2, SYNGAP1, U2AF1L4, PITPNC1, ACP5, CD55, CUL5

Column: pcbi.1010761.s009.xlsx-Fib_GEMs-V1898
Genes (17): MX2, RBM12, DAB2, AGA, EXD3, METTL8, PRKD3, CUTC, POM121C, CHD7, CSNK2A2, KLF7, PIGA, ARB2A, DAPL1, TMCC1, RHBDF2

Column: pcbi.1010761.s009.xlsx-Fib_GEMs-V1899
Genes (15): SYNGR1, DMAC2L, POFUT4, ZFP90, RTKN2, SLFN11, TRMT6, STAT5B, MYD88, AP2B1, CDKN3, UBR2, NEDD9, DCAF16, CCNT2

Column: pcbi.1010761.s009.xlsx-Fib_GEMs-V1900
Genes (18): CYP27A1, MTO1, MAP3K7CL, HDAC10, RAB3GAP2, TMEM106B, ASCC3, DDHD1, MRI1, BRD9, KLHL12, IGSF8, ST3GAL2, CTTN, KIF20B, A2M, MRTFB, ADAM15

Column: pcbi.1010761.s009.xlsx-Fib_GEMs-V1901
Genes (18): ATP8B2, ANKRD44, SMARCD3, S100A9, CRTC2, CLIC3, INTS6L, DDI2, TM7SF2, ADCY4, MAML1, TK2, HTT, ELK3, EPS8L1, ANKRA2, KCTD20, RASA3

Column: pcbi.1010761.s009.xlsx-Fib_GEMs-V1902
Genes (18): EMILIN1, WHAMM, SETD1B, SAA1, UACA, NPIPA1, CKAP2, OAS2, CACNA1A, CIC, CAPRIN2, SLC43A2, RPRD2, ABCC10, SCAMP4, ZNF721, FABP5, H2AX

Column: pcbi.1010761.s009.xlsx-Fib_GEMs-V1903
Genes (16): C12orf76, LZTR1, ADCK1, SPIN2B, TYK2, PARP4, STYX, NCOA1, CYSLTR2, METTL3, ATMIN, SOS1, AREL1, CDK5R1, FBXO3, OSTM1

Column: pcbi.1010761.s009.xlsx-Fib_GEMs-V1904
Genes (19): GLE1, DCN, HERC2, CLEC16A, CCNT1, NCKAP5L, TRRAP, ASNS, SIPA1L1, S1PR2, CDKN1C, CAPG, AHR, DXO, NEDD1, USP25, ZBTB18, KCNMA1, PHKB

Column: pcbi.1010761.s009.xlsx-Fib_GEMs-V1905
Genes (18): DUSP18, BOD1L1, EGLN3, PHF12, KIAA0232, ZNF544, GNB5, CUX1, ETV7, DCAF16, ARHGAP17, TLE3, DLG1, LRRC58, ATF7IP, MICAL3, ZNF526, MRNIP

Column: pcbi.1010761.s009.xlsx-Fib_GEMs-V1906
Genes (17): S100A11, PGPEP1, TCHP, MBD3, CERK, PDGFRL, XPA, SCAF4, ARHGAP12, POMT1, RABL2A, BEST1, PIKFYVE, GDAP2, LRRC27, ESF1, NAALADL1

Column: pcbi.1010761.s009.xlsx-Fib_GEMs-V1907
Genes (18): PTER, NEK4, WASHC1, AMZ1, WDR44, H2AZ1, TRIM21, VPS11, ZXDC, PRPF3, SSBP3, STAT2, PDE4A, IRAK1, SLC35E2B, PYGL, DCP1B, LARP4B

Column: pcbi.1010761.s009.xlsx-Fib_GEMs-V1908
Genes (18): CCL5, RNF41, NSUN3, RASSF4, KHDC4, SLC35E2B, MED23, TMEM91, COXFA4L2, COL15A1, EXOC8, FHIP2A, AOAH, TBC1D9, CDKN2D, NGLY1, CDK11A, USF1

Column: pcbi.1010761.s009.xlsx-Fib_GEMs-V1909
Genes (18): FKBP15, AGK, ZNFX1, HERC5, CLASRP, VIRMA, XPO4, LIX1L, NDE1, IKBKE, E2F3, ZNF550, GHRL, SMG6, MBD6, RANBP9, METTL8, NSUN5

Column: pcbi.1010761.s009.xlsx-Fib_GEMs-V1910
Genes (17): EP400, TRUB1, RNF169, TCHP, C1GALT1, DICER1, ZFP91, HDDC3, ZBTB35, BCL9L, PCMTD2, VTI1A, USP4, AMMECR1, FHL1, CENPB, ZNF615

Column: pcbi.1010761.s009.xlsx-Fib_GEMs-V1911
Genes (18): PREX1, KCNN4, CDKN3, ZBTB2, CTBP1, RC3H1, MUCL1, NOTCH1, RAMP3, HIP1, NSF, ARID1B, KLF7, ZNF526, REL, DDX39B, CXorf38, CD14

Column: pcbi.1010761.s009.xlsx-Fib_GEMs-V1912
Genes (19): EML2, TMEM143, EBF1, STK24, APOBR, PXYLP1, PRIMPOL, ARNT, SF3B3, PPP3R1, ANKRA2, PLA2G7, AKR1C2, TMEM164, TRRAP, PEX39, FZD3, ZNF678, VRK3

Column: pcbi.1010761.s009.xlsx-Fib_GEMs-V1913
Genes (17): MAP4K2, CCDC71L, TMEM65, SLC38A7, RMND5A, APOBEC3C, MIB1, FBRSL1, SYK, ZNF263, PBX2, DGCR2, ANKFY1, TYK2, FXYD6, OMA1, TMEM87B

Column: pcbi.1010761.s009.xlsx-Fib_GEMs-V1914
Genes (18): TNKS, MLLT3, MGRN1, ZHX2, DUSP2, ASPHD2, SERP2, CABIN1, MTF1, MAFK, ABTB3, HVCN1, KHDC4, NRDE2, MKNK2, CLU, CRADD, CENPT

Column: pcbi.1010761.s009.xlsx-Fib_GEMs-V1915
Genes (19): ZNF626, USE1, SMAD7, ACKR3, FBXL20, JDP2, TIPE1, DDX10, MYL11, SESN1, DENND2C, KYAT1, ZNF236, PLA2G2A, RREB1, SLC24A4, DLG1, PDE12, PHTF1

Column: pcbi.1010761.s009.xlsx-Fib_GEMs-V1916
Genes (18): KCTD12, ZDHHC20, POLR2A, GM2A, BRD9, SAMD9L, GABPA, EDRF1, ING5, EPHX2, UBASH3B, TRIM8, CAVIN1, TMEM192, CCDC91, ESYT2, NDE1, ULK2

Column: pcbi.1010761.s009.xlsx-Fib_GEMs-V1917
Genes (16): PI4KA, HELZ, POLRMT, HSDL1, ZNF512, RB1, ZXDC, LCORL, VCAN, HACD1, MZF1, MRPS24, SLMAP, NABP1, CDK10, TASOR2

Column: pcbi.1010761.s009.xlsx-Fib_GEMs-V1918
Genes (18): GGA2, CHM, UBN2, KDM6B, DNAJC5, PITPNC1, GTF2IRD2B, KDM2B, ADGRG1, AK5, FNIP2, APBB1, PLCB2, IGIP, RASA1, ACSF3, PDLIM3, MTG1

Column: pcbi.1010761.s009.xlsx-Fib_GEMs-V1919
Genes (17): DYRK2, CXADR, HIPK3, RALGAPA1, CAMK1, STIM2, ATXN7L2, KLHL17, NOL10, TSLIG3B, RIC8B, NADK, NPIPA1, CAMTA2, CYB561D2, PYROXD1, HGSNAT

Column: pcbi.1010761.s009.xlsx-Fib_GEMs-V1920
Genes (17): RCOR3, ZNF302, ADA2, LRIG2, SYNC, PI4KB, HPS3, ZGLP1, SLC26A2, RFX5, VEZF1, CD40, HCAR2, TMEM273, FNDC1, IFFO1, IREB2

Column: pcbi.1010761.s009.xlsx-Fib_GEMs-V1921
Genes (18): BRD3, WIPF2, PFKFB3, NLRC5, UBR3, SMIM8, BICD1, MMP2, DDX39B, NFAT5, LPCAT1, C1QC, CEPT1, PRKACA, PROSER3, PARP16, CRY1, ZBTB11

Column: pcbi.1010761.s009.xlsx-Fib_GEMs-V1922
Genes (17): TSHZ2, SLMAP, KCNMB3, BBS2, OTUD3, TLE4, NLRC5, FAR1, MYO5A, MRI1, GATAD1, GZF1, DMTF1, CHFR, CENPW, TARS3, C2orf42

Column: pcbi.1010761.s009.xlsx-Fib_GEMs-V1923
Genes (19): MYO5A, FSTL1, ING5, COG1, NFAT5, MED23, BCAS4, DDX19A, KIF2A, MESP1, PXN, SORD, MAP3K8, SCAMP1, SMAD4, STX12, XPO4, SS18L1, ZMYND11

Column: pcbi.1010761.s009.xlsx-Fib_GEMs-V1924
Genes (19): UBE2V1, NADSYN1, PCNX2, MNT, TTPAL, RAD51D, ZG16B, ABHD18, MTHFSD, WASHC1, AP1G1, TMEM91, POLR3E, GRB10, PCLAF, TCF4, XPO1, KLHDC4, TMEM168

Column: pcbi.1010761.s009.xlsx-Fib_GEMs-V1925
Genes (16): TTC39B, ZNF865, PROSER3, RNF138, JSRP1, KBTBD3, USP22, SMARCC2, SLC25A38, FSAF1, EED, FRMD3, MON1B, TBC1D4, DPP8, COL13A1

Column: pcbi.1010761.s009.xlsx-Fib_GEMs-V1926
Genes (18): TTPAL, HYCC2, BNIP3, DHFR2, STMN1, RPS6KB1, INTS8, GGA3, ZFHX3, ATP7A, DNAJC5, NRAS, NT5C2, SNX18, ZNF586, SLC33A1, PTTG1, SPHK2

Column: pcbi.1010761.s009.xlsx-Fib_GEMs-V1927
Genes (17): SMG5, FAM228B, OXNAD1, CRLF3, MAN2B1, GMCL1, MX2, GTF3C1, PHC1, CADM1, KLHDC10, ZBTB43, OTUD5, CAMK1, BCLAF3, MRPL53, GNA13

Column: pcbi.1010761.s009.xlsx-Fib_GEMs-V1928
Genes (19): TNFSF10, NIN, THAP12, DGKD, PIP, AHR, KANSL1L, TYK2, TRIM23, ZXDA, ATP8B2, GBA2, MMAA, ATXN1L, ALS2, GK, EXOC8, CDK11A, DCAF15
